Gene lists read by software from the paper's tables and supplementary files (Rummagene). Names were converted to human gene symbols, whatever the organism studied; row order is not kept.

Genes (37): BCL2L2, BCL2L1, CCND1, ABL1, ALK, ABL2, BAP1, AURKA, ARFRP1, CDH2, CDH1, AKT2, BCL2A1, AR, BCL2, CCNE1, ARID1A, CDH20, CDK4, ARAF, CBL, AKT1, BCL6, CD79B, CD79A, BRCA2, AKT3, CARD11, CDH5, APC, CCND3, CCND2, ATR, AURKB, ATM, BRAF, BRCA1
Column: gm453-S1.DOCX-0-Gene_name
Caption: 50 ng and up to 200 ng of extracted DNA was sheared to approximately **1**  Additional file 1Table S1: 182 genes sequenced across entire coding sequence (A) and 14 genes sequenced across selected introns (B). Table S2: Summary of sequencing details for study samples. Table S3: Summary of known and likely somatic or functional base substitution and indel (short-variant) alterations detected by deep sequencing. Table S4: Summary of base substitution and indel (short-variant) alterations of unknown status detected by deep sequencing. Table S5: Summary of copy number alterations detected by deep sequencing. Table S6: List of TP53 mutations revealed by deep sequencing in HPV+ and HPV- HNSCC samples  Click here for file

Genes (37): FGFR1, CDKN2B, CDK6, EPHA6, EPHA5, ERCC2, CDK8, ESR1, CHEK2, DOT1L, EZH2, EPHB4, FBXW7, EGFR, EPHB6, CDKN2A, DNMT3A, ERG, FGFR3, CHEK1, CEBPA, ERBB3, FLT3, CRLF2, FLT1, CTNNB1, EPHA3, FGFR2, FANCA, CRKL, EPHA7, ERBB4, ERBB2, FGFR4, EPHB1, DDR2, CDKN2C
Column: gm453-S1.DOCX-0-Gene_name_1

Genes (37): HSP90AA1, IKBKE, KDM6A, FLT4, IDH2, GUCY1A2, JUN, KDR, GNAQ, HRAS, LTK, GATA1, IKZF1, MCL1, JAK2, IGF1R, MAP2K1, JAK3, KRAS, LRP6, GNA11, IRS2, INSR, HOXA3, ADGRA2, IDH1, MAP2K2, LRP1B, MDM4, JAK1, GNAS, INHBA, IGF2R, MDM2, FOXP4, MAP2K4, KIT
Column: gm453-S1.DOCX-0-Gene_name_2

Genes (37): PTCH2, MTOR, PRKDC, MPL, KMT2A, MET, MSH2, MRE11, NOTCH1, PHLPP2, MITF, PDGFRA, NRAS, PDGFRB, NPM1, PTCH1, MLH1, NTRK1, PAX5, MYC, PTEN, NTRK2, NF2, MSH6, MYCL, PLCG1, PIK3CA, NF1, NTRK3, PIK3CG, PAK3, PIK3R1, NKX2-1, MYCN, MUTYH, PKHD1, MEN1
Column: gm453-S1.DOCX-0-Gene_name_3

Genes (34): SOX2, RUNX1, SMAD4, RB1, STAT3, RPTOR, TGFBR2, SMARCA4, SMAD3, RARA, TOP1, TNFAIP3, STK11, RAF1, TBX22, RICTOR, TP53, PTPN11, TET2, USP9X, VHL, TNKS, PTPRD, TSC2, SMAD2, TSC1, SUFU, SMO, SMARCB1, SOX10, SRC, TNKS2, RET, WT1
Column: gm453-S1.DOCX-0-Gene_name_4

Genes (14): EWSR1, RARA, RET, KMT2A, BCR, RAF1, BRAF, ETV5, ETV1, TMPRSS2, EGFR, ETV6, ALK, ETV4
Column: gm453-S1.DOCX-0-Gene_name_5

Genes (14): STK11, PIK3CA, FBXW7, RB1, PTEN, FGFR3, PKHD1, TET2, KRAS, CDKN2A, LRP1B, NOTCH1, TP53, SUFU
Column: gm453-S1.DOCX-2-Gene

Genes (32): LRP1B, TSC2, BRCA2, PDGFRA, IGF2R, PTPRD, KRAS, FANCA, PIK3CA, ARID1A, AURKA, RUNX1, HRAS, MRE11, SMARCA4, MET, BCL6, DNMT3A, IGF1R, PDGFRB, EPHA6, TET2, RET, ABL2, STAT3, MUTYH, CHEK2, EPHA3, RPTOR, INHBA, FGFR2, AR
Column: gm453-S1.DOCX-3-Gene

Genes (31): HOXA3, CDH5, BRAF, MET, KDR, PTCH1, PKHD1, ADGRA2, ATM, JAK1, NOTCH1, EPHA7, MDM2, RUNX1, KMT2A, LRP1B, JAK2, FGFR4, PAK3, BRCA1, VHL, FLT3, AKT1, HSP90AA1, SMAD4, ABL1, CDH2, FLT1, ARID1A, ERBB2, NTRK2
Column: gm453-S1.DOCX-4-ABL2

Genes (27): MSH2, BRCA1, EPHA3, NKX2-1, PRKDC, MLH1, ARID1A, TET2, LRP1B, NF2, ERBB4, TNKS2, CDKN2B, CDH5, MITF, EPHB6, MAP2K2, ABL1, FGFR4, IRS2, NTRK1, RPTOR, BRCA2, TBX22, IGF2R, EPHA7, USP9X
Column: gm453-S1.DOCX-5-ATM

Genes (26): STAT3, ERG, GNAS, FBXW7, IGF2R, PHLPP2, JAK2, KIT, BRCA2, ESR1, PIK3CG, HSP90AA1, EPHB6, PIK3CA, SUFU, EPHA6, CDK4, TSC1, SMAD3, TNKS, APC, TSC2, MET, SMARCA4, EPHB4, PRKDC
Column: gm453-S1.DOCX-6-CDH5

Genes (23): DDR2, ALK, PKHD1, NF1, SMARCA4, MSH6, PIK3CG, ABL2, MYCN, LRP1B, CD79A, TSC2, NOTCH1, DNMT3A, LTK, PRKDC, FGFR3, IKBKE, IRS2, PTPN11, BRCA2, TOP1, MSH2
Column: gm453-S1.DOCX-7-ABL2

Genes (16): PIK3CA, CCND3, MDM2, BCL2L1, CDKN2B, PTEN, MYC, CCND1, FBXW7, MCL1, KDM6A, RICTOR, EGFR, CDKN2A, SOX2, FGFR1
Column: gm453-S1.DOCX-8-Gene

Paper: PMC4064312
